Paper: PMC9493077
Source: Rummagene, which extracts columns of genes from supplementary tables. Genes are given as human symbols even where the study used another organism, and not in the table's order.

Column: Data_Sheet_1.docx-0-sgRNA
Caption: high similarity and the other two (GenInfo Identifier 1025362229 and 1025193416) were grouped together (**Supplementary Figure S1**)  Click here for additional data file
Genes (10): ATP5PF F10 F11 F12 F2 F3 F5 F7 F8 XPR1
